Paper: PMC11332318
Gene lists read by software from the paper's tables and supplementary files (Rummagene). Names were converted to human gene symbols, whatever the organism studied; row order is not kept.

Column: mmr-30-04-13298.nxml-Table_I-Target_genes
Genes (5): HMOX1, NQO1, SCD, KEAP1, GAPDH
